Paper: PMC11604535
Gene lists read by software from the paper's tables and supplementary files (Rummagene). Names were converted to human gene symbols, whatever the organism studied; row order is not kept.

Column: mmc4.xlsx-S3-Supp_Table_3_Relations_of_plasma_protein_markers_with_SI_R_and_their_balance
Genes (77): ADA ARTN AXIN1 CCL11 CCL13 CCL19 CCL2 CCL20 CCL23 CCL25 CCL28 CCL3 CCL4 CCL7 CCL8 CD244 CD274 CD40 CD5 CD6 CD8A CDCP1 CSF1 CST5 CX3CL1 CXCL1 CXCL10 CXCL11 CXCL5 CXCL6 CXCL8 CXCL9 DNER FGF19 GDNF HGF IFNG IL10 IL10RA IL10RB IL12B IL13 IL17A IL17C IL18 IL2 IL20RA IL2RB IL33 IL4 IL5 IL6 IL7 KITLG LIF LIFR LTA MMP10 NGF NRTN NTF3 OSM S100A12 SIRT2 SLAMF1 STAMBP SULT1A1 TGFA TNF TNFRSF11B TNFRSF9 TNFSF10 TNFSF11 TNFSF12 TNFSF14 TSLP VEGFA

Column: mmc8.pdf-9-HLeAlF-D2_RB1
Genes (7): COX7B EIF2AK3 EIF2S1 GAPDH GPI MMP24 NDUFB2
